Paper: PMC3189572
Source: Rummagene, which extracts columns of genes from supplementary tables. Genes are given as human symbols even where the study used another organism, and not in the table's order.

Column: JL2011-101242.nxml--Gene
Genes (9): ABCG5, ABCG8, ACAT2, CYP51A1, HMGCR, HMGCS1, IGFBP1, PPARA, SQLE
